Paper: PMC7515827
Source: Rummagene, which extracts columns of genes from supplementary tables. Genes are given as human symbols even where the study used another organism, and not in the table's order.

Column: 41388_2020_Article_1432.nxml--Target_gene
Caption: indicates that inhibition of glycolysis could be effective for the targeting of metastatic cancers [**1**]  Alleviation of cancer metastasis using metabolic enzyme inhibitorsHK1, HK2GAPDHPFKFB3G6PCG6PTMutant IDH1Mutant IDH2FASNHMGCRSAHHPDE5
Genes (7): AHCY, FASN, G6PC1, GAPDH, HMGCR, PDE5A, PFKFB3
